Paper: PMC6853030
Source: Rummagene, which extracts columns of genes from supplementary tables. Genes are given as human symbols even where the study used another organism, and not in the table's order.

Column: aab-62-113.nxml--Candidate_gene
Caption: Eleven SNP markers with significant effects on albumen quality by multivariate analysisLDB2NCAPGLCORLBST1FGFBP1RAD51BZNF512
Genes (7): BST1, FGFBP1, LCORL, LDB2, NCAPG, RAD51B, ZNF512
